Source: Rummagene, which extracts columns of genes from supplementary tables. Genes are given as human symbols even where the study used another organism, and not in the table's order.

Genes (164): ADA, ANXA5, APOBEC3G, ARL4C, ATF6B, AURKB, BAX, BCL11B, BCL2, BCL2A1, BIN2, BIRC3, BTG1, BTLA, CASP5, CBLB, CCL5, CCND2, CCR5, CCR7, CCR9, CD2, CD247, CD27, CD28, CD300A, CD37, CD38, CD3D, CD3E, CD3G, CD4, CD44, CD48, CD5, CD52, CD6, CD63, CD69, CD7, CD74, CD79A, CD79B, CNOT2, CST7, CTLA4, CTSD, CXCR3, CXCR4, DOCK8, DPP4, DUSP1, DUSP2, DUSP4, EGR1, F5, FAS, FOSB, FOXO1, FOXP3, FTH1, FYB1, FYN, GAB2, GAPDH, GIMAP2, GIMAP5, GNAI2, GZMA, HAVCR2, HLA-A, HLA-DMA, HLA-DPA1, HLA-DQB1, HLA-DRA, ICOS, IFITM2, IFITM3, IFNGR1, IGBP1, IKZF1, IKZF2, IL12RB1, IL18R1, IL23R, IL2RA, IL2RB, IL32, IL4R, IL7R, IRF4, ITGA4, ITGAE, ITGB2, JUN, JUNB, KDELR1, KLRB1, KLRG1, LAG3, LAIR2, LAMP1, LAMP3, LAP3, LAT, LCK, LEF1, LGALS1, LGALS3, LGALS9, LIPA, LTA, MCM2, MCM4, MYC, MYO18A, NAMPT, NCOR2, NCR3, NINJ2, NKG7, PASK, PCLAF, PCNA, PDIA4, PDIA6, PIK3IP1, POU2AF1, PRDM1, PRF1, PSEN1, PTPRC, PTTG2, RGS1, RIPOR2, RORA, RPN2, RUNX3, S100A10, SELL, SELPLG, STAT1, STAT3, STAT4, STAT5A, STAT6, TCF7, TIGIT, TNF, TNFRSF25, TNFSF10, TNFSF13B, TNFSF8, TOP2A, TRAT1, TRIB2, TXK, TYMS, VNN2, VPS28, VSIR, XBP1, YBX3, ZAP70
Column: 13073_2020_756_MOESM4_ESM.xlsx-diff_expr_nb_10vs0-9-Table_S3_Differentially_expressed_markers_in_cluster_10
Caption: well as increased expression of a number of other classical homing markers, such as ITGA**4**  Additional file 4: Table S3. Summary statistics of the differentially-expressed markers (protein and mRNA targets) in the CCR9+ T-cell cluster 10

Genes (10): CD14, CD4, CD80, CD86, CD8A, FOXP3, IKZF2, IL7R, NCAM1, PTPRC
Column: 13073_2020_756_MOESM1_ESM.xlsx-Table_S1-Unnamed_1
Caption: All FACS/sorting and AbSeq antibodies used in this study are listed in Additional file **1**  Additional file 1: Table S1. FACS and AbSeq anti-human monoclonal antibodies used in this study

Genes (141): ADA, ANXA5, APOBEC3G, ARL4C, ATF6B, BACH2, BAX, BCL2, BCL2A1, BIN2, BIRC3, BTG1, BTLA, CASP5, CBLB, CCL4, CCL5, CCND2, CCR5, CCR7, CD2, CD247, CD27, CD28, CD37, CD3D, CD3E, CD3G, CD4, CD44, CD48, CD5, CD52, CD6, CD63, CD69, CD7, CD74, CNOT2, CST7, CTLA4, CXCR3, CXCR4, CXCR5, DOCK8, DPP4, DUSP1, DUSP2, DUSP4, EGR1, F5, FAS, FOSB, FOXO1, FOXP3, FTH1, FYB1, FYN, GAPDH, GIMAP2, GIMAP5, GNAI2, GNLY, GZMA, GZMB, GZMH, GZMK, HLA-A, HLA-DMA, HLA-DPA1, HLA-DQB1, HLA-DRA, ICOS, IFITM2, IFITM3, IFNG, IFNGR1, IGBP1, IKZF1, IKZF2, IL18RAP, IL23R, IL2RA, IL2RB, IL32, IL4R, IL7R, IRF4, ITGA4, ITGB2, JUN, JUNB, KLRB1, LAG3, LAMP1, LAP3, LAT, LCK, LEF1, LGALS1, LGALS3, LGALS9, LTA, LTB, MYC, NCOR2, NKG7, PASK, PCNA, PDIA6, PIK3IP1, POU2AF1, PRDM1, PRF1, PTPRC, RGS1, RORA, RORC, RPN2, RUNX3, S100A10, SELL, SELPLG, STAT3, STAT4, STAT5A, STAT6, TBX21, TCF7, TIGIT, TNF, TNFRSF25, TNFSF10, TNFSF8, TRAT1, TRIB2, VPS28, VSIR, XBP1, YBX3, ZAP70
Column: 13073_2020_756_MOESM5_ESM.xlsx-rh001-2_rest-stim_conserved-mar-Unnamed_1
Caption: SLE patient (Fig. 7c–e). To avoid age-specific differences in the relative distribution of the CD4**5**  Additional file 5: Table S4. Summary statistics of the differentially-expressed markers in the combined resting and in vitro stimulated CD4+ T-cell dataset

Paper: PMC7315544
